Paper: PMC7034316
Gene lists read by software from the paper's tables and supplementary files (Rummagene). Names were converted to human gene symbols, whatever the organism studied; row order is not kept.

Column: v1.xml-Table_1-Gene_name
Genes (65): ACTR5, AS3MT, ATG101, BTN1A1, C12orf76, C1QTNF4, CHRNA2, CIART, CLCN3, COA8, DGKD, DGUOK, DMC1, DRD2, FOXN2, FURIN, FXR1, GATAD2A, GNL3, H3C10, HIF1A, IGSF9B, IMMP2L, INO80E, JRK, LRRC37A, MACROH2A2, MARCKS, METTL1, MLH1, NAGA, NMRAL1, NUDT3, PCCB, PDE4D, PIK3C2A, PITPNA, PITPNM2, PLPPR5, PTPRU, RAD51D, RASIP1, RERE, RINT1, RPS17, SDCCAG8, SETD6, SF3A1, SF3B1, SH2D7, SNX19, SPATA31F1, SRMS, STARD3, TAC3, TCF23, TCF4, THOC7, TIMM29, TTC14, TYW5, VARS2, VSIG2, ZDHHC1, ZNF512
